Paper: PMC6879519
Gene lists read by software from the paper's tables and supplementary files (Rummagene). Names were converted to human gene symbols, whatever the organism studied; row order is not kept.

Column: 41598_2019_53892_MOESM2_ESM.xlsx-Sheet1-targeted_gene
Caption: Supplemental Table
Genes (12): ACTB CAVIN2 DKK1 EEF2 GPNMB NEFH NKX3-1 NRGN PPBP TGM4 TPT1 TPX2
